Paper: PMC12505559 (part 5 of 7)
Gene lists read by software from the paper's tables and supplementary files (Rummagene). Names were converted to human gene symbols, whatever the organism studied; row order is not kept.

Column: 13287_2025_4696_MOESM3_ESM.xls-DPG4_5_MUN-Gene_Symbol
Genes (701): DQX1, BMP8B, SP6, TES, GPR35, ATP10B, PRKD1, CCDC120, INAVA, SH3YL1, SLITRK6, FXYD3, ALDH1A2, MARCHF9, LGALS3, TMC7, TMEM117, F2RL1, SOX9, EPHA10, TFF3, TMEM185A, GDPD3, TMEM163, DUSP4, C17orf78, IHH, LZTS3, ATP7A, ZG16, ADAP1, MEP1A, KIF26B, SMIM22, SI, MYRF, MS4A8, KRT19, AQP12A, FGF7, TRIM21, LIF, DHRS9, SLC25A41, PNPLA1, PNLIPRP2, ERLN, C1orf116, TINCR, GSKIP, UGT2B11, CRACD, VSIR, UPK1B, PSORS1C1, GPRC5A, SMIM31, PLXNA3, MISP, F3, SFXN3, LMTK1, IL1A, PLEKHG6, JUP, IL23R, FAM3B, APPL2, RASEF, VILL, CEACAM1, STX3, SFI1, AQP10, PLEKHH1, ARID3A, SLC6A19, GJC2, SSTR5, POF1B, S100A13, MYBPC1, RFLNA, CDS1, SCEL, GCOM1, AQP12B, CNKSR1, HOXB3, OTULINL, MTMR11, SEMA3B, TNFRSF11B, HOXB9, MYH4, S100A6, SUSD1, MYOF, TNFRSF12A, DPEP1, PAQR6, ARHGEF16, DENND1C, SOD3, ST14, JAML, BTG2, TIMP2, SLC36A1, APOA4, ATOH1, C1QTNF12, TYRP1, VIPR1, PDZD7, CCSER1, CHST5, CRYBG2, NOSTRIN, TMEM144, ANO9, PLAC8, P2RX4, PHGR1, NPNT, FER1L6, BICDL2, TTC39A, PTPRR, B4GALNT2, ZNF703, TFF1, MXD1, SLC7A7, S100P, ADAM28, RNF223, PLK5, TM4SF1, PERP, HEPH, CD8B2, FRMD1, PGF, PLCD3, C12orf75, CA3, CPA2, MYZAP, MYPN, TRIM31, ANKRD40CL, SERPINB6, ABCG2, PKP3, ATP8B1, RFX6, UPK1A, XKRX, RBBP8NL, LIPH, TMEM191B, GOLM1, LAMA4, TP53I3, DAPK2, CDH17, PAG1, EVPL, FOLR1, CA12, TFF2, ATP2C2, NEURL3, SPINT2, P2RX6, SULT1B1, TDP2, PRR15, MNX1, PKDCC, MUC2, S100A14, ST6GALNAC1, FSIP2, HOXB7, HKDC1, TMC4, NTRK2, ZNF223, SLC34A3, C6orf141, TRNP1, CFC1, TMEM150B, MGAT4A, SLC16A5, LMO4, SPACA4, KDF1, TLDC2, MYOM3, EMP1, FABP2, TBX10, SLC16A3, PSAPL1, CDKN2B, LRRC31, CAPN9, TM4SF20, PLA2G10, WLS, CCDC187, TINAG, AFP, TBPL2, GOLGA7B, PI3, PARM1, ARHGEF38, GIPR, DNAAF4, C3orf80, CEACAM5, CYP2W1, SLC22A31, TNFSF15, LRRIQ4, BCAS1, MUC17, BRINP2, SHH, TMEM54, TMEM45B, P2RY4, BDKRB1, TMEM87B, LAMB3, PWWP2B, ARR3, MKRN2OS, MMP15, HAVCR1, MACC1, FOXQ1, GDF15, TNNC1, OR7D2, CTSE, MUC13, PKD1L1, ERICH4, MPZL3, NKX3-2, SFN, KIAA0319, CYP26B1, SLC51B, NDNF, TSPAN3, FOXD2, TRPV3, LRRC66, ADGRF4, TMPRSS3, METRNL, BAIAP2L2, PCSK1N, SRPX2, SSTR2, EFNB2, SLC9A2, RNF186, SLC39A4, GPR37L1, FAM131C, ABHD11, ENPP5, LGALS14, ETHE1, PDE9A, CPE, QSOX1, PYY, HHLA2, LRATD1, PVRIG, RSPH1, GRK5, CEACAM20, ZNF165, IL20RA, LOX, C11orf86, C1orf210, CHP2, DKK1, BHLHE41, GNRH2, TMSB10, PHEX, GSDME, SPINK5, ITGB6, GNGT1, TRIM63, FKBP9, TCN1, FGF18, MEIS2, MAPK13, SLC18B1, KCNJ16, HSPB8, COL17A1, GUCA2A, DUOXA2, ANO3, SLC7A4, TENM4, TRIM40, IQCE, SLC44A4, DNASE1, VSIG1, FFAR4, FREM1, VWA7, FUT2, LYPD8, EFNB1, BCL10, TOR4A, SLC6A4, HOXB8, MANSC1, STYK1, LCN15, LGI4, SAMD13, GPX3, NOL4L, CACNB3, FRMD3, PDE1C, PNCK, CDC42BPG, SERPINB1, DKK4, LGALS4, SHISA2, NKX6-2, SH2D3A, TJP3, SULF1, DUOX2, S100A10, GALNT5, GJB3, CASP5, SEMA3C, SERPINB7, NUP62CL, LRRC1, EBF2, PRKCD, SLC9A3, HOXB6, SCIN, B3GALT2, CUBN, NPAS4, EGF, RNF183, SHC4, SFTA2, EPS8L3, ANXA1, KRT8, LCT, CAPN8, TINAGL1, EPCAM, S100A11, AP1S1, ELOVL7, POU4F1, REN, SNCG, TMEM229A, ARRDC4, RASSF6, PLA2G4F, UTS2R, ERFL, REEP1, FBXL2, HID1, GUCY2C, NBL1, REG4, DUOX1, ADGRG1, JOSD1, HLA-DRB1, RHPN2, NQO1, S100A4, OTOP2, MECOM, PLA2R1, TSPAN15, SLC26A3, BCL2L14, AXDND1, PKIB, MGAM2, ACE2, CORO2A, DSCAML1, CDX1, ADAM9, AGR2, RIPK3, TMEM178A, SACK1E, POTEF, SYTL5, TUBAL3, LRRC19, RBP2, SLC6A7, ARHGAP27, CCL20, USH1G, GRIK2, KLHL1, HAPLN2, CD8B, PAK5, SPINT1, DUSP5, B3GNT8, SLCO2A1, MAGEA11, PLCE1, OVOL1, PDE6A, ILDR1, BNIP5, FMOD, ABHD17C, FBLIM1, PRSS36, DHRS11, SLC44A3, UNC13C, KRT15, ITPKA, SLC6A20, RALB, CLIC1, S100A16, NECTIN4, ISX, GCNT3, CA4, MALL, CDX2, LRRC4C, MST1R, FSCN2, PLD1, URAD, LGALS2, ANXA3, MMP1, ITGB8, CLIC5, CDKN2A, TULP2, MYRFL, SLC6A14, CD7, GABRA2, KAZALD1, SLC5A12, ADCY6, XRCC4, PPP1R14C, ALOXE3, OTOP3, GLYATL2, PRR15L, ALX1, SLC44A5, C2orf66, SRI, MYO1A, MUC7, SMAGP, BEST4, MFSD6L, DUOXA1, ONECUT2, METTL24, DEGS2, PLA2G4D, CREB3L1, PDX1, SMIM3, ANXA2, ITGA3, PPARG, GPD1L, NXNL2, DSC2, SPAM1, EDN1, RAB25, MYO1D, SLC19A3, GSTA4, PRSS8, MMP28, VIL1, PPDPF, CNNM4, UGT1A5, PALM, PDE3A, MLLT3, MELTF, PPP1R36, PIGZ, BDKRB2, RAB37, MNMIP1, HSD3B1, PTHLH, CHMP3, CD63, STXBP5, HEY1, ADGRF1, LYPD6B, CLDN4, EDN3, SLC5A7, SCT, DYNC1I1, CLDN7, MSMB, CDC50B, RGS2, BMP8A, P4HA2, IL36G, S100A2, PHLDA2, MMP10, HS3ST1, TRIM17, CTCFL, PRSS22, GAS2L3, MYO7B, SLC30A2, SGPP2, IMPG1, EHF, TMIGD1, ANXA13, RIN2, FABP6, HCAR1, LAMA3, CFTR, ACOT11, LAMC2, ERP27, TSPAN13, ITPR3, INSL3, PHACTR3, SIDT1, COXFA4L3, FOXL1, ASB14, ITGB4, ALPI, ANKDD1B, IFI27L2, CEACAM7, ELF4, HOXB5, CATSPERB, DISP2, CHRNA1, STX7, CKB, PIWIL4, NOX1, USH1C, FAM3D, CD300LF, TTC22, SDCBP2, MAPK3, TMSB4X, KRT20, AGR3, RAB41, PRKG2, ITGA2, CCNG2, FRMPD3, REC8, STMND1, POU3F2, PLLP, KLF5, CASR, B3GNT3, TEX11, CXCL1, NEUROG3, EPS8L1, SCGN, ABO, LAD1, STK39, TMEM253, SLC36A2, GJB4, FAM53B, SPINK1, RHOC, ONECUT3, IL18, IPMK, SPRY2, IL2RG, DOK4, MYL12B, IGFBP5, EFNA2, FA2H, TMPRSS4, FAM219A, C8orf34, MALRD1, ADAMTSL5, NKX6-1, CEACAM19, SYTL2, CIDEC, ARL14, AREG, KRT23, KDELR3, RRAS, HOXA3, RAB27B, ELF3, PPP1R14D, OR51E1, AKAP7, CRB3, SACK1B, CEACAM6, SAMD11, EPHX4, APOBEC1, FGFBP1, ACER2, SCTR, PAQR8, CCDC183, RAI2, RNF224, ASRGL1, KLHL29, SLC10A2, LCN8, POU6F2, PRSS23, WNT7B, TSPAN1, PTCHD4, NDRG1, SPON1, SPOCK2, GBP3, PRDM16, VSIG2, SYT8, APOD, S100G, TSPAN8

Column: 13287_2025_4696_MOESM3_ESM.xls-DPG4_5_WANG-Gene_Symbol
Genes (643): PDE4D, CLUL1, COL5A2, CREB3L2, CCDC148, SLC51B, TLDC2, TNFSF4, CNTN5, JCAD, IGF2, PCDH17, CDH12, FSIP2, HSPB7, SRGAP3, NOL4L, IQCM, PDE10A, TTLL9, SUSD1, NYAP2, FAM9A, FAM3B, KDELR3, PWWP3B, MTNR1B, GLP1R, RHOF, HAVCR1, SPAG6, GALNT5, GCOM1, SCUBE3, RASEF, TM9SF4, TDP2, TESC, NQO1, IL1RAPL1, MUC3A, ARHGAP18, SMARCD3, WASF3, RBMS2, ZNF91, HSPB8, WT1, UNC13C, LRRC63, GOLGA8A, ROBO2, NTN5, ZDHHC9, SERPINA9, FRRS1L, PTGDR2, RIT1, SLC44A5, GAST, SFRP5, TNNT2, KRT222, TMEM269, MYBPHL, GPRIN3, LSS, CA5B, LRP1B, SPTA1, PRSS57, SLC6A11, TP53BP2, SCGN, NCKAP5, TNFSF15, TANC2, COL3A1, PDGFRA, FBXO25, PIGZ, VSIG1, NEU1, BEST3, FABP6, TBL1X, ZNF709, STUM, KCNIP1, FBLN5, RTL9, GPRC5A, OPHN1, GXYLT2, STON2, INPP4B, MYO1A, LDLRAD1, FABP2, LCOR, ALX1, TULP4, BMP8A, WNK4, CREB5, KRT4, IGSF1, SI, LCT, NELL1, PTPRR, IGFBP3, DUSP15, GSDME, ZBTB33, KLHL29, RPS6KA3, PTHLH, RAB7B, UGT2B11, SFXN3, ST6GALNAC1, ONECUT1, GLDN, TCAF1, ANKFN1, ERICH4, SGIP1, ATP10B, TMEM45B, P4HA2, LRRN4, KCNMB3, PRSS1, MAPK13, KRT20, ARHGEF3, DNAH8, RAB6D, NCR3LG1, DSCAML1, APOBEC3F, CYGB, ARHGEF38, CYP17A1, SLC26A9, BMP8B, GUCY2D, TCP11L2, DCLK2, AJUBA, TRIM67, TMEM217, TBC1D9, B3GALT2, PDGFD, LPAR1, RARB, FCRLA, PLXNB3, CCN6, SPATA45, ARHGEF17, PCSK5, PRKG2, SOX9, SLIT2, MYOM3, LRRC1, SRPX2, CPB1, ACSL4, SULF1, ITGA11, DUOX2, CLIC5, SFRP4, C1orf210, PLXNC1, PCDHA9, HTR3B, FSTL3, BCLAF3, FMO1, KLHL31, ALDH1A2, AGR2, SLC22A23, CHST9, CCDC120, MANSC1, MALRD1, LRRN3, BCORL1, C1QTNF6, TNFRSF19, SLCO1C1, CDH16, EDA, AMOT, TRPV2, CCNG2, ELOVL2, POF1B, FLT3, PLCXD3, NPNT, BMP2, RILPL1, SOAT2, PTCHD4, COL15A1, OTOGL, LIX1L, MORC4, EPHA3, CASK, PRKN, RTL8B, MPL, STC1, GUCY2C, BMF, NIN, MAP7D2, ELOVL7, UNC93A, FAM131C, CNTN6, RASSF6, CYP3A7, DLK1, ZKSCAN3, KLF5, XIRP2, FGF6, FSCN2, ATP6V0D2, TTC39A, AFP, DUOX1, PAK3, POTEF, ZDBF2, PTPRQ, MRAS, GATA1, MUC16, AFF3, METTL24, MLLT11, SLC9A3, PTGER3, CERKL, FOXK1, ADGRB3, ARHGAP5, TMEM225B, ERP27, BIRC7, OR7D2, BTG2, SLIT3, RXRG, FOXL1, HTR4, TRIM31, EPPK1, GPC5, BNC1, MYRF, RNFT2, DMBT1, NPAS3, COL4A5, DAB1, REEP1, TCEAL8, ALK, NPTXR, HSD3B2, NKX3-2, DDR2, THSD7A, BDKRB2, LGI4, OSR1, NTRK2, PAQR7, TGFB2, HHAT, NPY2R, TBX5, B3GNT3, BTBD9, DCDC2, GRIA3, SLC5A2, PHEX, C3orf70, CCDC183, INHA, CYP19A1, ERICH5, MYLK3, VIL1, ANXA4, ARID5B, PARM1, AXDND1, GSN, MAP3K1, SLC46A1, PRSS2, DUOXA2, DCX, FGF9, FAM228B, BEX4, CXCL16, BRINP2, SEMA3C, ONECUT3, RBP1, CLDN18, TNFRSF10C, MCTP2, NTRK1, ARMCX3, SCD, EPHA5, GNRHR, PDE1C, POU6F2, FGF1, CLCN5, BPIFB1, ZNF70, SLC34A2, SMARCA1, PDCD4, CLCNKA, PITX2, CCDC85C, RRAGD, PAG1, F3, PLA2R1, GLIS3, CCDC80, PRKCA, SERPINI1, PRR15L, TRIM50, NKX6-1, SMIM10L2B, USH1C, ROS1, SLC44A3, GLRB, LGALS2, ESRRG, LOX, RBP2, MEP1A, PFKFB4, LIF, SULT1C2, JAML, HKDC1, DNASE1, ADAMTS6, LAMA3, TSHR, B4GALNT2, NRG3, BCAS1, FOXE1, BICC1, TMEM74B, MPZ, HHLA2, DOK6, SLC26A3, RTL1, ASCL1, PLEKHG6, TTC28, SLC7A4, ZNF518B, EPB41L3, MUC17, PAQR6, P2RX6, MSH4, ZNF624, MAPK4, TFF3, TAB3, CDH17, RFX6, MUC13, CPA4, HOXA3, SLC6A14, GPR37L1, GIPR, TUBB4A, MAMLD1, KCNA4, SSUH2, SPOCK2, RFPL2, UPK3A, CLCA1, CFAP47, EVC, SLC22A8, RAB11FIP1, USP51, SLC6A19, AQP10, DRC7, OCA2, LTBP2, ADAM12, ENOX1, TMEM117, ZPLD1, MBD5, CTSE, WNT2B, GNAZ, PSAPL1, SLC16A3, CCSER1, CA12, EREG, ZNF703, GPA33, RAB27B, GSTA4, STXBP4, MYO7B, MAGED4B, SLC6A4, GP2, FAT2, ATP2B4, CLGN, RB1, IL31RA, ZC3H12B, PAPPA, TM4SF1, LYPD1, CDKN2B, RHOBTB2, TM4SF20, RGPD1, PCDHGB4, GRM7, GRM3, GRK5, MUC12, CUBN, PMFBP1, SCN3B, PLCE1, PDX1, CDX2, FMOD, RGPD5, KCNJ16, DUSP8, TSPAN8, DKK1, H4C5, KIF26B, LRATD1, SNX30, GRM8, BEX1, TMEM144, FAM219A, NRXN3, PIEZO2, C1orf116, VWA7, MYOF, TRIM40, ERO1A, TSSK3, PTGS1, SULT1C4, PLXNA3, ADAM9, MYH4, TBC1D8B, SH3KBP1, PLBD2, GCNT3, ABCA12, FER1L6, HSD3B1, TTC34, MXRA5, CAPN9, RGPD4, FIGNL2, KAZALD1, EFCAB5, CDC20B, RAB3D, KRT23, SLC34A3, CABCOCO1, SLC5A12, DTNA, LOXL4, CCDC62, NREP, BTNL3, NDRG1, ATP7A, BNIP5, RALYL, DPP10, PNMA3, COL4A6, NCAM1, UPK1B, PGF, ERBB4, ELFN2, MUC2, FGF7, GUCY1A2, MUC7, GPR101, CYP1A1, CTNND2, TMEM72, FANCD2OS, SMAD9, IGFBP5, SPHK1, EPS8L3, ADGRD1, TEX11, PDZD7, C9orf57, ISX, ASAH2, TAF1L, PDK1, GRIN2A, FER1L5, PDE3A, SPACA6, RAB3C, CAPN13, MTR, TNFRSF9, SLITRK2, TMEM229B, MAGED1, RAG1, CDKN2A, PNCK, SLCO4C1, SCARA3, GPC3, TRNP1, HNF1B, CDKL4, RAB9B, TNFRSF13B, DCDC1, RHOU, CDH10, LIPH, PTPRM, CYP24A1, KCTD16, KCNH7, APOA4, PLCB1, DSCAM, DNAH12, ANKRD29, MAP3K15, ELF4, SLC29A4, DUSP9, SEMA3B, SLC19A3, TBX18, FXYD2, ABCC4, MISP, MFSD6, LRRC66, CPA2, ROBO1, PRDM16, GRIK2, ZMAT3, PCDHA5, MELTF, SYNPO2L, CDH6, FFAR4, CD3D, ALPI, CXXC4, NOX1, ANXA13, SOS1, CATSPERB, AREG, SNAP25, LRRC7, PAQR8, S100A14, CFAP221, XCL1, PEG10, ZNF124, DUSP4, TGFBI, MOSPD1, CNNM1, PARD6B, NT5DC4, SNCAIP, MGAM2, BAIAP2L2, GFRA3, KLHL13, OSBP2, IGFN1, MAGED4

Column: 13287_2025_4696_MOESM3_ESM.xls-UniqueGenesGAO_MUN-Gene_Symbol
Genes (201): FBXL2, TMC7, PPDPF, RNF223, FOLR1, BDKRB1, CPA2, DUOXA1, FAM219A, S100A14, ADGRF4, PHGR1, GUCA2A, MARCHF9, CDC42BPG, PRSS23, NECTIN4, GDF15, MFSD6L, CYP2W1, SFI1, ALX1, EPHA10, TMC4, SLC9A2, ADGRG1, MKRN2OS, SLC39A4, PLA2R1, METTL24, SH3YL1, RAB25, SFN, RFX6, S100A10, LCN15, IMPG1, NDNF, LGALS3, PTCHD4, TUBAL3, EFNB2, CDX1, CREB3L1, OVOL1, GABRA2, ARID3A, GRK5, SP6, KDELR3, TBX10, ITGA3, PIGZ, WLS, SCEL, TMEM229A, FSCN2, CA4, HS3ST1, ZNF223, B4GALNT2, ADAMTSL5, PWWP2B, TRIM63, EFNB1, LRATD1, PKP3, DOK4, ZG16, LAMA3, COL17A1, ANXA3, CLDN4, GUCY2C, LYPD6B, MMP28, MYH4, ITPKA, PDE6A, ABO, RHOC, NBL1, ACOT11, DUSP4, KCNJ16, RNF183, PNLIPRP2, SLC44A4, EGF, PRR15, SLC7A7, HOXB6, POTEF, ZNF703, PLXNA3, SEMA3B, PLCD3, ERFL, RFLNA, DNASE1, TENM4, S100A13, PLA2G4F, ASRGL1, STX3, SCTR, EDN3, URAD, PKDCC, FOXQ1, SOD3, FREM1, CKB, B3GNT8, SLC36A2, HOXB8, DSCAML1, SPINT2, PKD1L1, HOXA3, S100A16, F2RL1, GOLGA7B, TINCR, C3orf80, LGALS2, HOXB3, XKRX, MMP10, CPE, BMP8B, C12orf75, RBBP8NL, CUBN, NKX3-2, MNX1, PCSK1N, ADCY6, EPHX4, S100P, MELTF, ITGB6, MNMIP1, TRIM17, HOXB9, MYRF, SLC16A5, C1orf210, VSIG2, KRT19, CACNB3, S100A2, SLC51B, SLC36A1, CCDC183, P4HA2, CCDC120, SLCO2A1, HOXB5, PGF, KIF26B, IHH, MECOM, PALM, PLEKHG6, RNF224, LGI4, PNPLA1, HOXB7, PDE1C, UTS2R, S100A6, GDPD3, ALOXE3, TRNP1, IL1A, SLC25A41, MAPK3, LAMB3, PHEX, EPS8L1, HKDC1, HCAR1, OR7D2, PRSS22, IL36G, DPEP1, SYTL5, P2RY4, FSIP2, PDZD7, TYRP1, SLC34A3, TINAG, ANKDD1B, GNRH2, BMP8A, HEY1, HAPLN2, SLC6A19, CFTR

Column: 13287_2025_4696_MOESM3_ESM.xls-Overlap-Gene_Symbol
Genes (63): NTRK2, MYOF, FAM3B, GIPR, ERP27, MALRD1, ISX, REEP1, PRR15L, ST6GALNAC1, DKK1, EPS8L3, NPNT, ALPI, PRDM16, CDX2, LOX, CDKN2B, PSAPL1, HSPB8, F3, P2RX6, PLCE1, LRRC1, DUOX2, SLC6A4, CDH17, SEMA3C, UNC13C, HSD3B1, C1orf116, BNIP5, HAVCR1, NQO1, SOX9, APOA4, GPRC5A, AQP10, UGT2B11, ATP10B, ADAM9, MEP1A, TMEM144, SI, SLC7A4, PARM1, SLC9A3, LIPH, MYO1A, KAZALD1, SFXN3, SLC16A3, RBP2, FMOD, BDKRB2, DUOX1, AFP, USH1C, HHLA2, GCNT3, TNFSF15, ELF4, GALNT5

Column: 13287_2025_4696_MOESM3_ESM.xls-UniqueGenesCEL_KOUI_WANG-Gene_Symbol
Genes (73): CLIC5, LRRN4, MUC13, ARHGAP18, RASSF6, DUSP9, GCOM1, PTPRR, PAG1, BRINP2, CCSER1, POF1B, NCR3LG1, GP2, DUOXA2, FER1L6, PWWP3B, FABP2, SLC5A12, BCAS1, GXYLT2, DCDC2, DMBT1, LPAR1, TM4SF20, BMP2, RARB, CERKL, B3GNT3, BTNL3, UPK1B, GPA33, GUCY2D, SMIM10L2B, KLF5, LDLRAD1, FSTL3, DNAH12, CLDN18, LCT, TMEM225B, ATP2B4, ARHGEF38, SLIT3, KLHL31, TNFRSF9, ZNF518B, AGR2, RHOBTB2, TM4SF1, SRPX2, RAB3D, HSD3B2, CDC20B, KRT20, LRRC66, AREG, RAB9B, SLC44A5, DLK1, NOX1, GSN, TFF3, OSR1, MYO7B, PAQR7, MISP, UPK3A, SLC26A3, ERBB4, SLC26A9, RAB11FIP1, RAB7B

Column: 13287_2025_4696_MOESM5_ESM.xls-Fig3_TFORA-Unnamed_1
Genes (146): UBP1, ATF4, NFAT5, MTA2, ZC3H15, NFYB, ZNF609, E4F1, NRF1, ERF, ZNF282, RC3H1, MAZ, ANAPC2, CEBPZ, ZFR, PSMD11, ZBTB11, RBM6, UBE2K, FLI1, CENPB, CHD1, MBD3, PHB2, PSMD12, SMARCE1, ZC3H13, SUZ12, RELA, CREBZF, PRR12, TFDP1, ADNP, RBM10, ELF1, PBRM1, ZNF197, GATAD2A, RBM27, HMG20B, TAF1, GABPA, ZNF81, FARSB, E2F4, NFX1, UBR4, NR2C2, EWSR1, MEIS2, MATR3, BDP1, ZNF787, MYC, PDS5B, FIZ1, SSB, EIF3K, SHPRH, HSF1, LARP4, TCF12, CSDE1, COPS4, MAX, ZMAT2, SMARCA5, BCLAF1, ZC3H18, SP2, ZNF768, ELK4, SNAPC4, PRDM4, MRPL28, BCL3, BRCA1, YBX1, ZNF777, DVL2, LARP1, CREB1, POGZ, SIX5, COPS2, ZNF512B, ZNF598, COPS3, ETS1, E2F1, SRCAP, ZNF24, RBM26, KAT2A, REPIN1, SETDB1, ATF2, TRMT1, ZZZ3, RBM22, TCF3, SF3A3, GPATCH8, NFYA, THAP1, UBTF, ZFP91, AHCTF1, CUL3, ZC3H14, THAP5, CTCF, ELK1, ZC3H11A, AKAP8L, DNAJC2, ZBTB33, ZNF638, CUL1, HP1BP3, USF1, KLF16, USF2, POLR2A, ZNF207, APTX, CCDC71, RC3H2, GMEB2, RCOR1, FARSA, NCOR1, CIZ1, EDF1, SRF, CUL5, CDC5L, ZNF644, SF3A2, NFKB1, GON4L, U2AF1, MGA, ZNF384, YY1

Column: 13287_2025_4696_MOESM5_ESM.xls-Fig3_TFORA-DPG01_Constant_Low
Genes (1416): IGFLR1, PID1, CHCHD10, UROC1, CMYA5, TFAP4, TMEM52, RINL, SLAMF7, ICAM2, KLHL2, FAM78B, ECHDC2, CXCR2, FAM149A, TSLP, OXNAD1, TNK2, NNT, NFAM1, CD93, SIGLEC7, FCN1, LYSMD2, RDH16, METRN, EFCAB6, BOK, MZB1, SERPINA6, CA1, SYBU, NTN1, AZGP1, HMCN1, APMAP, ACY1, PDK2, CTH, FAM47E, GCDH, TBC1D4, LRIG1, RUNX3, THSD1, COPZ2, ARHGAP20, CYP1A2, TAP1, NLRC5, CTNNA3, ALB, TANGO6, PROC, CD96, HLF, TAPBP, PSMB9, SDS, WDR19, OSCP1, AFM, SHF, HOMER2, COL5A3, PHYHD1, LGR5, RASGRP4, GLT8D2, SHBG, LEAP2, SAA2, CRYL1, MGMT, COL23A1, C8B, CFI, ARHGAP23, CLYBL, UGT2B10, SLPI, LILRB1, LSP1, TMEM205, ACADS, ARG1, SPDYC, MTHFS, CBFA2T3, OLFML2B, SYT12, HLX, MTUS2, OPLAH, ABCA9, SDSL, CHN2, TSEN2, PCCB, SLC38A4, PMVK, CD247, FXYD1, FGL2, FAM124B, TMIE, MDN1, DHTKD1, CLEC1A, ANGPTL8, ZBTB18, ABHD8, GATM, MNS1, NAPRT, AASS, ACER1, UGT2A1, ACSM1, ATF5, ZNF385D, ENO3, SAA1, GBP7, KANSL1L, TM4SF4, SLC17A1, DECR1, NLRP3, IRF7, CTCFL, CAMK2B, NAPEPLD, C8G, TMEM212, CHRD, LYNX1, FOXD4L1, ALDH1A1, KCNJ11, NUDT19, KCNA2, GNA14, EMP2, TDRD10, ETFB, DPM3, IL27, DIRAS3, ACBD4, LDHC, TTPA, SRD5A1, DDT, MTMR10, MASP2, FAH, PRKCB, CD209, LAX1, ENPP1, APOL1, TEF, SH2D6, CAMK1, HCST, ELN, SIGLEC14, ARSD, ZC3H6, CD74, ARHGEF26, CD53, OAS2, TAPBPL, SLC25A10, SLC24A4, NEURL1B, DCPS, DUSP10, NUDT8, NR3C2, OTC, MPPED1, SYT17, UAP1, AUTS2, S100B, STAP2, SLC22A7, GPRIN3, PROKR1, ZNF385B, HESX1, APBB3, CGNL1, GPI, CYP39A1, SLC17A9, HRG, MYH7B, SLC6A1, BAHCC1, AHSP, ACOT4, FCER1G, CARD16, ZNF546, ASB9, ETFBKMT, ENGASE, CYP2D6, WNT5B, THNSL1, ZEB2, MPO, WAS, CSF1R, ANGPTL6, DOK2, PLG, CXXC5, WDR91, SLC25A25, SLC10A5, HTRA1, ABI3, C2, CES1, MASP1, ZDHHC11B, OXER1, IL12RB2, TMC8, MYO1F, TNFAIP2, TCEA3, E2F2, MRGPRF, ZP3, KCNJ3, MLC1, UBXN10, PLA2G2A, HPGD, TNFSF13, ANKRD24, OAS1, BHMT2, WDR72, TMEM121, SKIDA1, ADGRA3, NOL4, PYHIN1, FAT4, TPST2, RAPH1, JUNB, RBKS, ITGB7, SHISA4, SLC25A37, LY9, HORMAD2, CREBRF, CFHR4, SPARCL1, HRCT1, CFAP70, RGS3, CELSR2, RANBP10, GLYATL1, TRIM55, CNTLN, MACROD1, CCL28, FKBP4, ABCG5, ART4, P2RX1, NPR3, ARID5A, LRRC20, SPSB3, SRD5A2, BEX5, TRIM27, AFF3, SACK1A, HECW1, GIMAP6, POU2F2, LCAT, P2RX5, MCCC2, TYROBP, BTN3A3, PCK2, HR, CCDC13, GOLGA8M, ETFA, TAS1R3, ACAD8, ARID3C, MAP4K1, CTSO, UGT2B15, BCKDHA, NKG7, SUCLG2, ZBTB20, BAAT, VEGFD, RAPGEF4, PLIN5, TMIGD3, SNTG1, HSPB1, MT-CYB, ACCS, TPPP, ABCC6, TSPOAP1, KCNB1, ARL4D, AR, RGS1, CPED1, PGA5, HBG2, DMRTA1, ACADSB, NUDT6, RCSD1, KANK2, ADAMTS17, MOBP, LIME1, POLD2, SLC6A12, HAO2, EPHB1, MYLK, RASGEF1B, PNPLA7, SERPINA7, SCLY, C3AR1, C5AR1, IMMP2L, NDUFA6, SLC9B2, ARMC12, AMT, KCNAB2, ACACB, AGMO, LILRA5, PRAM1, SOX5, EVA1A, FOLR2, SLAIN1, PYCR3, ZSCAN31, ISOC2, ACOT2, TMCO6, ABCA6, ITPRIP, NR1D2, NCAN, NR1I2, SLC22A3, ESR1, CROT, NLRP1, LOXL3, CDO1, CHST7, FMO5, IRAK1BP1, NR1D1, CA5A, GNE, EPB41L4B, A1BG, ZNF503, SUSD3, SEC16B, TNFRSF14, MLIP, ADGRG3, MOCOS, CISH, FAM107A, MLKL, HSD11B2, ADA2, PANK1, MICU3, DDIT4, DNLZ, CD81, PLCD4, FETUB, ARHGEF37, SDC1, IKZF1, ARHGEF6, TDO2, KLHDC7A, UGP2, BCOR, PPP2R1B, ABCG8, MBNL2, ATP2A3, C1QB, AKR1D1, PDK4, SPTA1, PXMP2, FOS, ACTR3C, LDLRAD4, HMGN5, CFHR3, CP, ASB4, CPNE8, GMNC, CLEC12A, C1QC, LHPP, FXN, TSNAXIP1, TTPAL, NGEF, GNG7, GSTO2, SULT2A1, F7, MT-ND3, SPATA21, UGT1A6, SLCO1B3, ITPR2, EGR1, WHR1, CYP17A1, PIK3R1, BCL2L10, CXCL13, WDR81, SLC13A5, GRAP2, CHCHD2, AMDHD1, GGACT, HNMT, FGF14, MOV10L1, FOXD2, NAT8, PPP1R27, CEBPD, BLVRB, PALMD, CCDC3, SIT1, MYO16, GPNMB, ITGB2, DPYD, POLR3G, IDNK, TRANK1, PRG4, SCP2, KHDRBS3, HFE, NOD2, ZAP70, IL2RB, TAF9B, DCAF4L1, HAAO, HBA1, CTSF, HSPA4L, CCNB3, ETV2, HSD17B8, GPR183, DNAJA4, PLCB2, HPR, QDPR, THEMIS2, SLC14A1, SPATA6L, SLA2, PCDH9, TNFRSF1B, CYP4F2, HSF4, GALK2, KLF1, SPTBN2, RNF144B, RTP4, MCCC1, C1S, FAM221A, XAF1, CIART, GNG2, SNX10, P2RX3, MMACHC, INHBC, KCNN4, IQCH, LRP3, GOLGA8R, PER1, CCDC144A, LRRC2, LILRB5, TRPM4, MT1M, SLC16A11, CD37, KANK1, ACAD11, IL16, PTPRN2, FGD2, BTN3A2, GPR137B, GIMAP7, SLC22A10, PTPN3, PRDM6, CYP27A1, NRG4, CYP8B1, CARNS1, SDHD, CFHR2, TENM2, C4BPA, ACAT1, HTR2B, CYP4F3, SPP2, ADI1, RFTN1, APOA5, MIP, COL9A3, HLA-A, CEP70, COQ10A, MT1E, ST3GAL5, HLA-F, EXOSC5, DPP7, AGXT, PPARGC1A, ALAS1, DNMT3L, GYS2, IL17RB, COQ3, CALHM2, NOXA1, RHAG, HJV, CPLX2, TENM1, TLR3, ECHS1, SPTBN4, AS3MT, MT1G, NT5E, IL7R, EFHD1, CLEC4M, CYP2C8, RGN, PRKCH, ABCC9, AMY2B, CYP3A43, UNC13D, CYP11A1, CLU, PAX8, ERG, TBX6, RBP5, PAIP2B, SDHB, CTSS, IL7, SYPL2, FURIN, ECHDC3, COLEC11, C6, GCAT, ID2, PTPN7, CYP2A7, PTPRC, BEND7, IPCEF1, MCMDC2, MRPL34, EDAR, FN3K, GIMAP1, KAT2B, VMO1, PREX1, SPN, ESPN, SLC2A4, IGSF23, OSGIN1, SAMSN1, NR4A2, TAT, THNSL2, ACMSD, SLC25A30, KIZ, CYB5A, PSAT1, SH3BGR, SKAP1, FOSB, VAMP1, THTPA, NR4A1, ARHGEF40, CHADL, DHRS4, CYBRD1, IGFALS, NFYB, PCDHGB6, VPS52, GADD45B, AADAT, LITAF, ZMYND12, RP1, ZIC1, NEU4, EIF4EBP3, TTC7B, COL18A1, SNED1, KHK, NPAS2, CFP, BCKDHB, EXOC3L4, SCIMP, LEPR, AQP9, SH2D4A, MBNL3, ETFDH, TLR5, RPS9, CD48, TTC38, AK7, CSF1, TNFRSF13C, LECT2, SP110, ENPEP, SLC11A1, PPBP, PKLR, RHCE, PBLD, KLRB1, HPRT1, HSPA1B, RCN3, GBP5, FBXW10, CTAG2, PSTPIP1, TBC1D10C, STAT5A, UBA7, TRIM22, ABCC8, NUDT7, DPYS, BTBD16, FOXP2, CIITA, RXRA, AKR1C3, ABCA13, LTBR, FMNL1, ST6GAL1, PCCA, PROZ, TIE1, ABHD14B, RNF130, ALAD, ASPSCR1, SARDH, UGT1A4, RIDA, CYYR1, ENHO, SLC34A1, IKZF3, PCBD1, BCHE, PCOLCE, IRS2, GADD45G, CYP7A1, RUNDC3B, SLC27A5, SYTL4, ZNF214, TCL1A, SLC40A1, ANGPTL1, RNF152, PRODH2, CMBL, F8, USP2, AKR1C1, CD27, SLC17A3, MPDZ, HAMP, ZGPAT, PHYH, RAB40B, NCKAP1L, TST, BBOX1, PIGV, ETFRF1, LYST, EDN2, TOB1, APOH, RCBTB2, TTC39C, PARP10, INHBE, REPS2, MFAP3L, SOD1, RHOB, ABTB1, IGSF21, HADHB, ASCL1, MAP3K7CL, IFI44, GLS2, CCL16, SASH3, TRIM4, SYCE1, C4A, NR1I3, BAIAP3, ABHD6, CCL5, EIF5AL1, NCF1, GMFG, HPD, ALDH1B1, HMGCL, CD99L2, ASPRV1, TMEM100, CBX7, HOXA10, SRCIN1, ZNF558, HLA-DOA, SIGLEC10, NLRP11, ASS1, NFIC, CYP2E1, PZP, FHL1, CTIF, VAV1, PM20D1, MDFIC, HSPA1A, HSPA12B, PTPRO, RARRES2, MYCT1, GOT1, ALAS2, PEMT, BHMT, GPX3, ASPDH, MTHFD1, LTBP3, SELL, GIMAP4, HEY2, TRIM47, LGI1, SMIM14, GNGT2, NT5M, FTCD, ADCY1, KCND3, ACRBP, ARHGAP9, MCRIP2, CYP3A5, ARHGAP15, PALM3, LRRC25, ACADL, UGT2B4, TGFBR3, IDO2, FOXO1, PYCARD, GPAM, RPP21, DEPP1, CR1, DUSP1, CYP4X1, NR0B2, OASL, ZNF25, CCS, MYO1B, PDE11A, LRMDA, ROBO4, ACOT12, DDR2, LAP3, CD33, IVD, FCGR2B, KCNE1, ASB13, GSAP, ASPG, TDRD1, NUGGC, GSTZ1, ACSM2A, ADRA1B, HCLS1, HDC, PPP1R3C, PPM1N, NKX3-1, SPAG8, SERPIND1, MORN2, KATNAL2, HSD17B10, RAD9B, SLC25A18, CBR4, MMRN2, CSDC2, GIMAP2, ACSM5, KDM8, RSAD2, PRAP1, MBL2, FAHD2A, CAMK1D, ERAP2, DUSP2, ADH1A, TRIM26, RCL1, DAO, ALPL, LAPTM5, ALDH5A1, TNS2, GRAMD1C, EPHX2, PGRMC1, EMX1, WDR76, CYP21A2, GPHA2, CD6, CITED4, MS4A7, BDH1, FGA, GRHPR, MYEOV, APOC2, PANX2, SORD, RGS12, ERO1B, MUC5B, KNG1, CD52, CADPS, GPR65, QKI, PTPN20, IQGAP2, RORA, BATF2, GPX1, TSHZ1, PECR, DYRK3, IGSF6, UBE2L6, ABHD1, PER3, APOF, KCNN2, CPT2, CYP2A6, KLF9, PPFIA3, KCNK5, PLVAP, IRF4, PSD4, CUEDC2, NDRG2, CYP4V2, PGLYRP2, ALKBH7, RET, MT1A, RBP4, ANO1, CLIC2, PRPS1, CLEC4G, DCAF11, ALDH2, HMGCS2, HAGH, HK3, GABRE, NCALD, MANEA, MAGIX, PLSCR4, PTGR1, ACOX2, RAMP3, ITIH3, F13B, PIK3R5, SLC25A34, MYCL, FES, JAZF1, GFOD1, ERRFI1, UGT1A1, SLC22A25, SAA4, CIDEB, VPS37D, HGD, SLC4A1, FCGBP, HSPB6, ADRA1A, CBR1, PCOLCE2, ECH1, ABCC11, CADM1, PCDHB16, ITGA10, DIO1, HSPB9, PI15, MAOB, CSTA, PARD6A, DNASE1L3, LPL, LPA, RFX7, NUTM2B, CD79B, CEBPB, CCND1, ARHGAP25, TCFL5, NLRC3, TMEM45A, NAP1L5, CES2, MAN2A2, ATF6B, TSPAN33, DHODH, CHI3L1, GRID1, POSTN, CPEB3, MT-ATP6, ANG, RMDN2, ABCB11, GDNF, CYP4F11, CCR2, NKD1, SERPINC1, SERPINA10, SH3PXD2A, PLA1A, TRIM9, DCXR, MSRA, NAMPT, PDE7B, TMEM82, ELOVL6, SEPHS2, TCIM, APOC1, SERPING1, ADAMTSL2, HAO1, USP18, PCDHGC3, EPHX1, HERC5, ZC3H13, USH2A, BAIAP2, KMO, SLC1A2, C4B, HSPB2, C8A, FIBIN, DHX58, SH2D3C, TXNRD2, CREB3L4, LRRC37A3, ID1, DRC3, CNTNAP3B, LGALS1, HINT2, GRAP, CNDP1, HLA-DMA, GLOD5, FCRL5, ACOT1, SEC14L2, MCC, SH2D2A, TPSB2, ABCC2, CD302, ZCWPW1, DIAPH2, ADRB2, LRG1, PLEK2, DAXX, DCLRE1A, GHDC, CLDND2, CPN1, IL18RAP, ARHGEF15, EGR2, CD14, HSD17B4, OGDHL, CALCA, TCEA2, RAC2, GYPA, FCGR3A, KCTD14, EXPH5, VAMP5, CHST15, TUBE1, PREX2, MICA, MGLL, LPIN2, RAB26, CLEC7A, MEGF10, PSMB8, CD40, HCK, D2HGDH, CYP4Z1, TMPRSS9, MCEE, IRF5, GCK, SLC25A47, SLC2A10, METAP1D, SPRYD4, ATOH8, PLPPR1, ACP5, PPT2, DDO, LURAP1L, CRYM, PGGHG, DNAJB1, PLCH2, GCSH, RWDD2B, IL6, ZNF862, MS4A6A, IFIT1, MT1F, SORBS2, MTSS1, S100A8, CRP, TSTD1, WHRN, SLC39A8, CHAC2, SP140L, LGALS12, CAMK2N2, NFIA, FGGY, CD79A, HSD17B6, IGF1, SELENBP1, SLAMF8, NMRK1, HSPA6, N4BP2L1, STAG3, FERMT3, GPR146, BPHL, ITGA1, SFTPD, GJB2, PARP3, ONECUT2, MAT1A, CFAP74, TMEM150C, HYAL1, CXCR4, IFI30, C4BPB, ZCCHC24, MT-ATP8, IFIT2, HOGA1, RANBP3L, FNDC5, MLYCD, ADGRG1, MT2A, CDH23, KLF15, COQ8A, HLA-B, AGMAT, EFNA1, VWF, TKFC, MYO1G, CD55, FBLN7, BCAS3, PPM1E, LCN2, LAT2, GBP4, HLA-DQB1, PON3, TDRD6, CYP2J2, AGBL2, GSDMD, RTP3, ADK, ACAA2, HIBADH, MX1, C5, UPB1, GUCY1B1, FGG, ASMTL, DOK7, SLAMF6, SLC25A15, SLAMF9, PAH, CORO1A, RNF125, ITGAL, PAAF1, RASAL3, VSNL1, AMZ1, GNMT, ABCB4, PEX11G, DHRS1, ZNF680, ZMAT1, CD84, TYMP, IYD, TMEM47, LIX1L, STX1B, KANK3, MIMS2, PLEKHF1, MT1H, CASS4, YPEL1, IFI6, IER2, KCNIP3, GARNL3, GOLGA8N, TRPM8, GPR162, RGS5, STEAP4, SEC31B, ZBTB16, SULT1E1, ADAMTSL3, STAC3, ALKBH2, CDH5, TBXAS1, PLCG2, MARCO, CNTFR, SERPINA4, EHHADH, OAF, TPRG1, SLC22A1, ARRDC3, PRPS2, NADK2, GREM1, ACKR2, PUS3, GABRA5, GAS2, CBS, CD300A, RELN, THEM6, GNA15, FOXRED1, GNPNAT1, ZBP1, PPP1R16B, MSRB1, MLXIPL, CNTNAP3, DOCK10, POLR3GL, KLF11, DAAM2, LDB2, GPLD1, FITM1, CRIP3, HLA-C, APBB1IP, ST3GAL6, TLR4, HLA-DRB1, STARD13, DXO, APOBR, TRPM3, ABCA4, SMAD1, PAPPA2, ACSL1, SALL1, TSKU, AKR7A3, ICAM3, GOLGA8J, ADAM15, JUN, GK, IDH2, ALDH1A2, SAA2-SAA4, AVIL, ENG, CFB, RNASE4, PIPOX, MPV17L, MT1X, SLC12A7, DMGDH, SLCO1B1, COMT, HBA2, SATB1, COBLL1, PITPNC1, ACADM, KANSL1, GTSF1, P2RX7, ANKRD44, PFKFB1, RGS16, PLGLB2, ALDH9A1, HSD17B13, SHE, ABCA8, TAL1, FUOM, THRSP, ATP6V0E2, ZFP36L1, COX7A1, ANK1, AADAC, LBX2, HPX, CABP4, KAT2A, EYA2, CGREF1, CYTIP, UGT2B7, VNN1, TPMT, CELF6, GCKR, CD86, PXK, PON1, STAB2, ZFAND4, ETNK2, GPER1, PILRA, ABCA10, ACSM2B, ST6GALNAC6, GPR155, FAM111B, CTSZ, OIT3, ENTPD8, SLC7A2

Column: 13287_2025_4696_MOESM5_ESM.xls-Fig3_TFORA-Unnamed_14
Genes (484): MESP2, ERG, RGS9, MTF1, BATF, KLF17, IRF5, PKHD1, MEF2B, HIVEP3, SOX10, ZBTB20, GATA5, ZNF358, ZNF366, NFE2L3, HDX, ZNF235, MLXIPL, TBX21, TFCP2L1, ZNF443, POU5F1, SEBOX, HES4, RHOXF1, HESX1, GATA4, FOSL1, MXD4, RARA, FOXJ1, FOXD2, ESRRB, RAPGEF4, TBX6, YBX2, ZNF596, FOXQ1, ZNF705A, NR4A2, NCOA1, ZNF394, IRF1, IRF2, ZNF564, LEF1, NR4A3, RELB, NFATC2, ATF6B, TIGD2, NR1H4, ETS1, ASCL2, ZNF34, IRF7, PLXND1, TSHZ1, MYF6, TSHZ2, IRX6, ZXDC, ZDHHC19, USF1, IRF9, ZNF524, SPI1, ZNF691, ATF5, NFKB2, HSF5, TOX, CSDC2, AKNA, ZNF610, ZFP3, ZFY, IRF4, MAFF, KLF4, ZNF763, ZNF600, TIGD4, ZFP90, ZNF275, ZNF577, FOXA2, BCL6B, HEY2, FOXP3, ZEB2, RPA4, ELF4, ZNF425, ZNF334, RBPJL, ZNF784, PBX4, RORC, HSF1, ZBTB32, ZFPM1, ID4, TEF, FOXA3, PLXNB3, HOMEZ, ATF3, DDIT3, ZNF774, GATA3, DHX34, LHX2, ZNF354A, ZNF423, ZFP36L1, ZNF385A, ZNF385B, KLF5, VENTX, RXRA, SEMA4A, CREBL2, ZNF57, PLXNC1, RNF166, HOPX, ZNF343, U2AF1, VAX2, PRDM1, HNF4A, KLF10, ZXDA, HEYL, ZNF563, KLF8, ZFHX2, ZNF395, ZNF671, HIF1A, ZNF396, ZNF77, ZNF799, REL, ZNF679, ZNF350, ARID3A, ZDHHC11, POU6F1, ZNF23, FOXP4, BATF3, CREB5, ZKSCAN4, ZSCAN18, ZHX2, TBX19, TSC22D4, NR2C2, EGR3, ZNF319, ZSCAN12, SOX17, YY1, SREBF1, MYC, ZSCAN5C, ZNF713, ONECUT1, GCM1, AHR, IKZF1, ZNF75D, MBNL3, BMAL1, HHEX, STAT4, NFATC1, ZC3HAV1, PRDM16, PROX1, CPSF4L, ZNF467, EMX2, ZNF189, RORA, ZNF597, ZNFX1, HIF3A, CEBPB, ZNF541, EZH1, JUNB, FOS, H1-8, KLF9, PDX1, ZNF517, IFI16, BCL11B, MEOX2, CD36, NR3C1, TIGD3, ZBED1, ZNF442, NR2F2, ESRRG, TIGD5, MAFB, TP63, TFEB, NFIA, CEBPE, ZFP92, KMT2A, SCML4, RUNX3, CLOCK, HES1, NR1D2, SETDB2, ZNF404, PAX5, PCSK6, NR0B2, RAPGEF3, TOX2, IKZF3, MECOM, GTF2IRD2, TCF23, LHX1, FOSB, THRA, ZBTB10, ZNF655, ZNF667, NFATC3, ZBTB46, GFI1B, AIRE, HEY1, SOX7, TCF24, MZF1, HLX, FOXO1, KLF11, EGR1, ETV6, HLF, CREB1, TFDP3, RUNX1, ST18, SIX5, FOXD4L1, STAT5A, ZNF296, RAPGEF5, NR2F6, ZNF641, DMRT2, NR3C2, ZNF175, BACH2, PPARA, SMAD9, ATOH8, ZIM3, STAT1, ARX, CTCFL, ZNF331, SP140, ELF5, SP100, TFEC, IKZF2, CREM, HNF4G, HES5, ESRRA, SPIB, NPAS2, ZNF704, ETS2, ZBTB7B, MXD1, SLC22A4, BATF2, FOXO6, JAZF1, NRL, EBF1, NPAS4, ZFP14, FOXD4, RNF113B, POU2F2, ZNF831, NFYC, IRF8, CEBPA, MLLT3, ZNF554, RNF125, VDR, ZBTB16, SNAI3, OVOL2, ZBTB4, GATA1, HLA-DQB1, GRHL1, SP110, HES2, ZBTB25, ZBTB22, ZNF439, MEF2C, ADAMTS17, TWIST1, HMGA2, ZNF552, MBD2, ZBTB7A, SOX18, KLF13, PKHD1L1, ETV2, THAP3, MAF, PPARG, PLEKHA4, ZFP2, UNKL, KLF15, SOX2, HSF4, TCF21, ZMAT1, LBX2, ZNF177, TBX10, MAFK, ATXN7, RGS11, NEUROD1, PRB4, ZSCAN2, FLI1, GTF2IRD2B, GLIS2, OLIG2, TRAFD1, ESR1, SOX8, NFE2L2, NFE2, NR1D1, THRB, PHF21A, NR4A1, DOT1L, BCL6, GFI1, GATA2, TIPARP, RXRG, OLIG1, ZBTB48, ZNF613, E2F8, EZH2, ZNF676, RORB, JUN, LYL1, TF, ZNF311, NRF1, KLF1, IKZF4, MYB, ETV7, CREB3L3, HOXA5, SATB1, SOX9, HES7, ZNF710, ZNF267, ZFP36, ZNF846, ZFP36L2, NR1H3, ZNF276, ZNF157, RGS6, IRX5, ZNF575, EOMES, RFX4, ZNF436, RAG1, GATA6, ZBP1, NFIX, ZBTB34, TFAP2C, ZNF658, DEPDC7, GRM6, PARP12, DNMT1, TSC22D3, MEOX1, NFIL3, ZBTB7C, GPR155, EGR2, AR, DBP, ZNF683, MSC, RFX2, ETV3L, CBX2, ZNF80, SRF, MITF, THAP2, ZNF2, KCNIP3, JDP2, HLA-DRB3, STAT3, RNASE2, PGR, ZNF558, ZNF438, STAT5B, NCOA2, ZNF540, ID2, NR1I3, CUX2, ZNF821, MXI1, KLF3, SSH2, STAT2, KLF6, PLEK, KLF2, FOXF1, CEBPG, ZBTB3, ZNF354C, POU1F1, ZNF843, ZNF101, PRDM9, PLAGL1, EPAS1, HNF1A, TAL1, FOXO4, SPIC, NR2E3, TCF7, ZBED3, STAT6, BHLHA15, WT1, NFKB1, BMP2, NR1I2, MGMT, GLIS1
